Paper: PMC9065417 (part 2 of 2)
Source: Rummagene, which extracts columns of genes from supplementary tables. Genes are given as human symbols even where the study used another organism, and not in the table's order.

Column: Table_1.xlsx-T_cells_DEG-Table_S1_DEG_of_PBMC_subpopulation
Caption: Click here for additional data file
Genes (802): TKTL1 PDCD1 KIR2DL1 PADI4 MYO6 SAMD9L XCL1 UTRN GPR155 TSPYL2 SH2D2A GZMB CD8A RPS12 BRI3 HMGB3 PLP2 LAT2 PTPN4 MYBL1 NUSAP1 CREM IL1B TMIGD2 DAB2 CLIC1 GCC2 FKBP5 ZFP36L1 RAB27B MAP3K8 EPHB6 ARPC1B FGR HLA-DRB5 PTPN6 CENPF LRRN3 MAPKAPK2 PPP2R5C PDE4B CD70 RNF213 CXCR4 CNST DTHD1 NGFR DUSP2 RSAD2 CES1 G0S2 HLA-DQA1 IL23R PLIN2 IFNGR1 PPP1R15A LCK GSTP1 MARCKSL1 PTGDS RRBP1 HBA2 IL32 ITGAX SH2D1A MCTP2 SPINT2 GZMH CST3 IFI27 SLC15A4 P2RX5 ZBTB38 EEF1B2 CYBA AOAH TOX2 LGALS3 BACH2 GIMAP7 SIRPG SATB1 GNS XCL2 CDKN2A TGFB1 MIS18BP1 NMI SYNE2 CD274 SESN1 SOD2 SYNGR1 S1PR5 CD27 APP DDIT4 IL7R GPR171 PLEK MAL ABI3 FKBP11 ARHGAP18 MT1X IFITM2 YBX3 CX3CR1 HAVCR2 CCR6 FGL2 UBE2L6 RAP1B BIRC5 S100A9 FCGR3A TYROBP SLAMF7 GNLY HELLS LYAR CD55 RPS18 ABCB11 TTC38 BTG1 EVI2B CKS2 RGCC H1-3 SPN PGLS ITGAM MARCKS ITM2A CYRIA COL5A3 STOM CD3D APLP2 ZNF331 HLA-DRB1 CD38 HOPX SAP30 SKAP2 JAKMIP2 CD79B CST7 PIK3AP1 RHOBTB3 TUBA4A ANXA13 RHOQ MKI67 OXNAD1 PATL2 TBX21 YPEL1 LCP1 NPM1 RPL13 TNFRSF25 H1-10 PTTG1 TCF7 CAPNS1 CCND2 GBP4 RGS1 HSBP1 PELI1 SOCS3 RPS29 RCAN3 F5 LYN LXN FCGRT FCER1G EEF1A1 KLF10 ABCB1 SMCO4 ATOX1 MXD1 CTSA HSPB1 MAL2 LIM2 C1orf56 HSP90B1 STXBP2 ADA RABGAP1L RIC3 MX1 CD79A ACOT7 CENPM SEC11C LDHB ABHD17A MEGF9 PLAC8 PYHIN1 ANKRD26 SCCPDH IL4R LGALS3BP CMC1 PHF19 OAS2 OAZ1 CLTA HLA-DRA PACSIN1 VMP1 GNAQ CCL4L2 GLRX CAMK4 XAF1 TPM4 C12orf57 TIMP1 AP3M2 TXN FOSL2 ZNF683 ZFP36 RGS10 PLEKHO1 EPSTI1 H1-4 TCEA3 SMIM14 NT5C3A ALOX5AP RASSF4 PRDM13 FOS MAF1 GZMK ARID5B FHIT PIK3R1 AKR1C3 LAIR2 GLIPR1 ISG15 LAP3 IRS2 IQGAP1 S100A8 FCRL3 NCF1 TMEM156 TOX IL4I1 PDE4D S100A10 S100A12 PHACTR2 HERPUD1 ZBTB16 XBP1 NCAM1 ANXA5 DAAM1 KNOP1 H2AC6 DUSP5 FXYD7 BAZ2B BCL2 TTN HMGB2 PPA1 GADD45A CD99 STX7 PTGER4 SLFN13 CTSW BPGM IFIT1 SLC4A10 DUSP21 LMNA PRF1 COTL1 RGS11 KLF2 NABP1 S100B FLNA CDC42EP3 PRELID1 GZMM KLRB1 LST1 SLC40A1 OASL MIDN S100A4 PRDM11 ARL4A STRBP TMEM150A TMEM167A ANXA2 CDCA7 EIF1AY B3GALT2 TIGIT LRRFIP1 SLC25A5 IVNS1ABP INPP4B NAMPT NCF4 PLK3 ARL4C MACROH2A1 POU2AF1 MX2 IL18R1 ATP2B1 KLRC1 LMNB1 CD226 MNDA METRNL TAGLN2 RGS21 SP140 H1-5 ANXA11 AFF3 DPYD HMGA1 TIFA CRIP2 CD59 CD96 CTSL TNFAIP3 MAST4 CCDC167 RORA LAG3 DUSP11 B4GALT1 SH3YL1 GBP5 GAS7 CLEC2D FGFBP2 JUNB NFKBIA PRDX3 BIRC3 ANXA1 ANXA4 ACTN1 HIF1A OSM ACP5 RUNX3 SERPINE2 DUSP1 TNFRSF1B CMTM6 DUSP4 PTMS IQGAP2 GAPDH IL2RA BLK OAS3 PLAAT4 TRAT1 REL CCR7 MYO1F CTLA4 HLA-DMA ATG3 HLA-DPB1 ZFP36L2 APOBEC3C ZAP70 TPX2 NRCAM DAPP1 PCSK1N HLA-DPA1 NMUR1 VCL SIT1 SPRY1 ZEB2 TC2N PRDM1 CTSS MAF GZMA TNFRSF1A CD63 CTSH TSPO CEBPD HBA1 IRF1 ODF2L IFIH1 SPOCK2 NKG7 CHST2 CASP12 MTSS1 APOBEC3G PLEK2 GSTO1 RAB11FIP1 GADD45B DOK2 SCAF11 PPIB IFI6 RHOG PRR5L CTSB RNF130 ASCL2 SAT1 SDF2L1 TPD52 ATP1B3 TOP2A CLIC3 PRDX1 KIR2DL3 TRABD2A CD82 TYMP RESF1 SYK FOXP1 KLF6 CCL3L1 TCIRG1 CPA5 IFI44 RAC1 MAFF AQP3 NET1 CD83 SH2D1B TPST2 CENPE TNIK GLUL PRDM12 SKAP1 PRKCH PSTPIP2 FBXL5 BST2 TROAP SPECC1 CD2 IDH2 CYBB RPL10A HSPA5 CD69 SPATS2L PPP1R14B USP28 S100A11 PIK3IP1 MT1E ITGA6 SLFN12L SERPINB9 LPAR6 CTSZ PLCG2 IGFBP4 S100A6 IFIT3 AUTS2 DPYSL2 CYSLTR1 FAM3C USP10 ZYX NRIP1 RHOC CENPK IFI35 SMC6 RGS9 MATK LYZ GATA3 CXXC5 TNFAIP2 VIM CADM1 HBB LITAF FANK1 AK5 RGS2 RTKN2 RPS27 STMN1 RPS6 TKT IER2 SLFN5 RPL3 PSMA4 CCL5 SLC2A3 KIF21A FCN1 PIM1 PLAAT3 EIF2AK2 BCL11B CARD16 TNFRSF4 EZR TALDO1 FHL1 LY96 LIMS1 APOBEC3H NR4A2 PDE3B KIR3DL2 IL2RB IER5 AHNAK TGFBR3 GBP1 SNX2 C1orf21 MBD2 SRGN ADTRP SOX4 MYC HPGD APBA2 EMP3 IFNG ABLIM1 EOMES PSME2 BTLA NCR3 PRSS23 ITGB1 C12orf75 YWHAH CTSD RPAP2 CCR2 CSTB PSAP SLA2 ATP6V0D1 KRT1 AIF1 THEMIS IFI44L IKZF2 YWHAE BNC2 P2RY14 NELL2 PTGER2 TUBB4B PROK2 GRN RUNX2 LTB VASP ASAH1 IL17RA TXNIP FOXP3 CD40LG BTG2 NOSIP OGFRL1 KLRG1 NCR1 NFATC2 NOPCHAP1 KIF20B ATP6V0B CHI3L2 CRTAM EZH2 CD7 SLC16A3 TLN1 APMAP QKI TESC ACTG1 SELL NPDC1 SPON2 SAMHD1 SVIP CHST12 LYST ITGA2B CAT LEPROTL1 CCDC50 IFT25 VAMP5 ATP6V1B2 SAMSN1 AP2S1 PYCARD PIM2 CASP1 THEMIS2 EHD1 CD74 FKBP1A RPS4Y1 CXCR3 VCAN CALR CD14 TNF LMO4 ARHGAP26 GK5 LY6E AREG CD160 GNPTAB CD4 JAK2 PMAIP1 IL2RG CD300A LGALS12 GRAP2 STAT1 FRMD4B GNAI2 BHLHE40 F2R DPP4 KLRC2 KLRD1 COL6A2 CXCR6 C1orf162 STK17A PTPRE CHD7 CAST IGFBP7 FXYD1 RPS3 SH3BGRL3 TXN2 LGALS9 LGALS1 HERC5 EFHD2 PTPN12 ID2 DIP2A ITGA4 TIMD4 CCL4 ITGB2 TLE1 CD3G TNFRSF18 CAPG JUN H1-2 CD8B PTGDR MT-ND4L SPINK2 TFDP2 ITGB7 BCL2A1 PDIA4 CFH KIR3DL1 RPS5 RNASET2 TOB1 SYNE1 CCL3 MCL1 KLRF1 CDCA7L CHP1 MANF CCR1 PTGDR2 SUB1 OPTN PASK MYB PDCD1LG2 ID3 SWAP70 SERPINB1 CRIP1 NUCB2 TSPAN18 SMC4 CEBPB DENND10 TMEM150B H4C3 SNX18 SYTL2 FUT7 RPSA HLA-DQB1 RILPL2 TXK KLRC4 IKZF3 PDLIM1 ZC3H12A RALGPS2 TBC1D4 IL6ST MCM5 DYNLL1 ARHGEF12 DSEL LEF1 PPP2R2B HSPA4 GBP2 BLVRA FXYD2 MT2A SYTL3 GPR183 LMAN1 PRMT2 TNFSF10 IRAG2 ISG20 NFKBIZ LIMA1 DOCK5 TFRC CD247 STAT4 NSG1 DENND2D FABP5 SAMD3 TSHZ2 RHOB CORO1B IER3 GCH1 ADAM19 CEP78 HCST ANKRD55 ERC2 AGTRAP SSPN IL18RAP SSR3 IFITM3 CTSC LILRB1 AHNAK2 PDXK MTHFD2 FCRL6 PARP9 PARP14 LBH

Column: Table_1.xlsx-T_cells_DEG-Unnamed_7
Caption: Click here for additional data file
Genes (770): CYBA TTN HMGB2 IER5 VCAN GPR183 FOSL2 RPL10A S100A12 BCL2A1 ANKRD26 LPAR6 LYN CASP1 NPDC1 SAMD9L IL2RA RAC1 ITM2A TFDP2 GATA3 MAL OPTN PTPN4 CMTM6 DPP4 ZBTB16 SAMHD1 CD55 NCF1 PHF19 LIMS1 IGFBP7 H4C3 NFATC2 HBA2 ODF2L LBH FCER1G SMIM14 SRGN SERPINB1 PDE3B VIM IRF1 TSPO CD160 RPS29 MARCKSL1 PPP2R2B TKT MT1X TALDO1 ZBTB38 C1orf162 HSPA4 CAST RILPL2 HSP90B1 FGR RGCC PSAP NUSAP1 CCDC167 BACH2 EPHB6 G0S2 ZAP70 LDHB CD59 EVI2B CES1 LCP1 CCL3 IL18R1 EEF1A1 NCR3 TAGLN2 RABGAP1L IER3 CYBB TOP2A NAMPT TXN TNFRSF18 SAMD3 GZMK NKG7 RRBP1 GSTO1 CKS2 PLK3 CD27 ARHGAP26 DAPP1 RPL13 TXK CYRIA IL4I1 S100A6 FKBP1A PACSIN1 VCL CTSB MARCKS PTGDR RGS1 DOK2 SMCO4 SPON2 F2R HLA-DQB1 NCR1 ARHGAP18 PIK3R1 KLRB1 MTHFD2 HSPA5 SIRPG MNDA RUNX3 GNS GSTP1 AOAH PRKCH CCR2 CD69 HOPX ABI3 KNOP1 SUB1 CTSC MCL1 ISG15 LAIR2 TMEM167A CD70 SLC15A4 TLE1 KLRG1 UBE2L6 ZC3H12A BRI3 CD247 ADA GBP5 TXNIP ITGB7 RGS2 KIR3DL1 CCR7 LCK MYC ASAH1 AKR1C3 CCND2 IL2RB RCAN3 IKZF3 FUT7 BHLHE40 CD96 IFI44L SYK S100A4 PIM1 DSEL BLK ARID5B QKI STAT4 SYNE2 ACOT7 PIK3IP1 CRIP2 CXCR6 MCTP2 SLA2 CD82 APOBEC3H PRSS23 RTKN2 XAF1 RPS4Y1 FXYD2 ITGB1 MAPKAPK2 YWHAE LGALS1 KRT1 LGALS3 SNX2 FXYD1 ZNF683 TC2N RPSA CCL3L1 HPGD TRAT1 HERPUD1 SMC4 TIMP1 SOD2 RORA ARL4A NOPCHAP1 JAK2 RHOC CFH CST3 NELL2 KLRC1 PDXK GIMAP7 C12orf75 TIMD4 S100A8 APMAP PIM2 RAP1B RIC3 CLTA PSMA4 AFF3 IFI35 NABP1 PPP2R5C BST2 TPD52 CTSA TESC PYCARD RAB27B MKI67 EEF1B2 IDH2 GAS7 TOX ZEB2 BCL11B CD8A ID3 CALR APBA2 KLRC2 RSAD2 HLA-DPA1 TPX2 ATP2B1 RNF130 EHD1 BIRC5 STXBP2 IER2 S100A11 FXYD7 CPA5 CAPG ZYX ARL4C ADAM19 TRABD2A MTSS1 PSME2 IFIT1 APOBEC3C CD226 BIRC3 HBA1 GZMA CAMK4 MIDN OGFRL1 AUTS2 GBP1 FBXL5 ATP6V0B IL6ST SAMSN1 STX7 PRELID1 EIF2AK2 CHI3L2 CXXC5 PROK2 S100A10 SESN1 PLIN2 GAPDH MXD1 GADD45A PRMT2 HLA-DRA FANK1 ARHGEF12 P2RY14 MYB ABHD17A DENND10 CXCR3 HCST TYROBP IFIT3 ATP1B3 CD14 GNAI2 LYST RPS27 HLA-DPB1 FCRL6 GPR155 VASP CARD16 KLF2 APOBEC3G B4GALT1 SSR3 ITGAX SH3BGRL3 CENPF PADI4 CLEC2D SPECC1 XCL2 LMNB1 CD38 ITGA6 SLFN12L TSPAN18 HLA-DMA DAB2 COL6A2 PHACTR2 ACTG1 UTRN ANXA5 AREG MAP3K8 H1-3 NR4A2 CX3CR1 FCGR3A PDLIM1 BTG1 LXN SOCS3 FHIT LAG3 LRRN3 GRN GCH1 TNFRSF25 XCL1 GZMH PTTG1 PSTPIP2 AIF1 ITGAM PCSK1N SPATS2L ALOX5AP RNASET2 PMAIP1 HSPB1 CHST12 PRDM1 POU2AF1 ATP6V1B2 AP2S1 DAAM1 TPST2 PASK USP28 LYZ RPS5 S1PR5 GCC2 ITGB2 LY96 ZNF331 LILRB1 GRAP2 DIP2A PTGDS ACTN1 RNF213 MBD2 IFI6 OASL RGS10 CD79B SLC40A1 EIF1AY ZFP36 FKBP5 MYBL1 RHOB NT5C3A CNST LAP3 HBB SYTL3 IL17RA SVIP NFKBIA METRNL LTB GADD45B PRDX1 PTPN12 LEF1 PELI1 IVNS1ABP CDCA7 DYNLL1 CD79A PLAAT3 MAF SAT1 NMI CAPNS1 FGFBP2 OSM LIM2 SPINK2 CCL5 ARPC1B CST7 FOXP3 SLFN13 TNFRSF1B CTSH CRIP1 RPS12 ACP5 DPYD IFNG ID2 SPN YWHAH MX1 H1-4 RHOBTB3 FKBP11 MCM5 AP3M2 MYO1F TNFSF10 BAZ2B CD8B DUSP2 TROAP FOXP1 APP IQGAP2 B3GALT2 SH2D2A IQGAP1 NET1 SELL STK17A LRRFIP1 KIF20B CADM1 SYTL2 TNFRSF4 ITGA4 IL23R SKAP1 SPRY1 PLAC8 CLIC3 S100B HAVCR2 MACROH2A1 CD83 FHL1 KIR2DL3 SLC16A3 H1-2 MAFF TLN1 RASSF4 SH2D1A CTSL EOMES FGL2 REL RPL3 LYAR PARP14 CTSS ANXA2 NMUR1 EZR GZMB OXNAD1 SLC25A5 SMC6 CHP1 GBP4 GZMM HLA-DRB5 TNF DDIT4 RESF1 NSG1 TMIGD2 PRR5L SPOCK2 MT2A PDIA4 CD3G PDE4B KLRF1 LGALS9 ABCB1 SDF2L1 FAM3C FABP5 SH3YL1 CD40LG PDE4D ANXA1 TCEA3 SKAP2 IGFBP4 LAT2 TBC1D4 FLNA GPR171 PPP1R14B DUSP5 DPYSL2 IFI27 RPS6 TOB1 PTPRE TCF7 GBP2 LST1 FCGRT PIK3AP1 NPM1 PTPN6 INPP4B KLF6 MYO6 CEP78 PPA1 USP10 CD2 PTGER4 GNLY CD3D BPGM CDCA7L BCL2 CD99 H1-10 CD7 FRMD4B MATK C12orf57 ANKRD55 EPSTI1 SIT1 TUBA4A SP140 CEBPB TPM4 JUNB NCF4 PLEKHO1 SPINT2 SH2D1B THEMIS ANXA4 FCN1 TTC38 CHST2 SLC4A10 KLRD1 TNIK P2RX5 RGS9 MT1E TBX21 TUBB4B NOSIP ZFP36L1 CDC42EP3 IL32 GK5 SWAP70 IL7R HLA-DQA1 PTMS CCDC50 CTSD JUN GLUL BNC2 ADTRP SLC2A3 EFHD2 CDKN2A IFIH1 TGFB1 CD74 CENPM IL18RAP PTGER2 PLCG2 XBP1 TYMP CTLA4 LEPROTL1 ABLIM1 TSPYL2 HSBP1 KIR2DL1 ASCL2 RPS3 CENPK GNAQ TNFRSF1A TSHZ2 MANF PLEK STAT1 AHNAK JAKMIP2 ISG20 GLIPR1 KIF21A CORO1B PLP2 HERC5 IL1B CD4 SLFN5 LMNA RAB11FIP1 LMO4 NCAM1 HIF1A IRS2 CTSZ HMGB3 NUCB2 TOX2 GNPTAB EZH2 RALGPS2 STOM NFKBIZ CTSW LIMA1 PDCD1 KLF10 PLAAT4 AQP3 MT-ND4L MIS18BP1 IL2RG STMN1 KLRC4 PARP9 CCL4 DENND2D CHD7 PPP1R15A SYNGR1 PPIB ATG3 IRAG2 AK5 ATOX1 OAS3 VAMP5 SERPINE2 IFITM3 THEMIS2 DUSP1 MAST4 SERPINB9 MX2 S100A9 TNFAIP2 C1orf21 LY6E ZFP36L2 TGFBR3 ATP6V0D1 OAS2 CCR1 CCL4L2 IFNGR1 COTL1 GLRX YPEL1 SAP30 RUNX2 RPS18 RHOG PRF1 KIR3DL2 CXCR4 HMGA1 LGALS3BP TIGIT CLIC1 COL5A3 RHOQ MEGF9 YBX3 CCR6 EMP3 FOS H2AC6 HELLS CEBPD CAT CREM SNX18 HLA-DRB1 BLVRA SEC11C CMC1 DOCK5 BTG2 PYHIN1 CD63 TMEM156 FCRL3 IL4R PRDX3 PGLS TNFAIP3 IFI44 CD300A CYSLTR1 AGTRAP SYNE1 F5 PATL2 CSTB CENPE DUSP4 VMP1 CRTAM OAZ1 SATB1 LITAF STRBP APLP2 TCIRG1 DTHD1 RPAP2 IFITM2 NRCAM LMAN1 NRIP1 IKZF2 H1-5 SOX4 TIFA SLAMF7 C1orf56

Column: Table_1.xlsx-natural_killer_cells_DEG-Table_S1_DEG_of_PBMC_subpopulation; Table_1.xlsx-natural_killer_cells_DEG-Unnamed_7
Caption: Click here for additional data file
Genes (392): CD247 IMPA2 SPON2 FAM111B H1-5 CCDC34 LEPROTL1 CD2 GADD45B GSTO1 THEMIS NR4A2 STMN1 CENPW APLP2 TK1 YBX3 H2BC9 JUNB KIF14 CDCA5 H1-3 MYBL2 PAK1 GNPTAB MCM10 CD74 FDXR NCAM1 CMC1 BAZ2B MAFF MYADM CAPG DMC1 PHF19 CD69 NMUR1 HLA-DRA PIF1 CALM1 NUF2 IL7R IL2RB RRBP1 MCL1 TXNIP CLTA IL4R LIM2 TMA16 STAT1 BACH2 SAP30 KIF11 MND1 ASPM ARL4A ASF1B TAGLN2 FXYD7 SAT1 ATG3 TTN GATA3 ZNF331 RGCC RAP1B CENPM FABP5 DLGAP5 PKMYT1 LDHB SELL CD3E HLA-DMB MACROH2A1 HELLS DUSP1 RRM2 SLC1A5 FEN1 SATB1 LYST H3C10 ZFP36 BRCA1 GBP1 MELK HPGD TYMS ANXA2 ITM2A BIRC3 XRCC2 SMCO4 BHLHE40 TLE5 H4C3 NET1 TUBA1B AQP3 PLCG2 KIF2C RUNX2 TROAP KIF20B IFITM3 CD3D TC2N ZFHX3 IL18R1 TIMP1 NFKBIA PKM TALDO1 MKI67 KLRC1 FKBP5 VIM SIT1 CDC20 NOSIP CDCA7 SMC4 H1-2 RDM1 METRNL KIF21A RAMP1 RCAN3 GPR183 YWHAE RAB10 PTTG1 CRIP1 SQLE ATP1B3 TUBB ODC1 LTA4H CDCA8 HAVCR2 ITM2C TNFRSF4 TSPAN4 CCNA2 RABGAP1L TPM4 NT5C3A KLRC2 H2AC11 H4C8 PRDX3 IDH2 CLSPN ZFP36L2 KLRD1 KIF23 FBXO5 ABLIM1 EZH2 CENPK LMAN1 SYNE1 HJURP DST XCL1 TPX2 KIF2A GZMM SPDL1 CTLA4 GNAQ TMEM107 CRTAM CKAP2L MT2A MTSS1 PACSIN1 PCNA COL6A2 PRDX1 MAP3K8 MT1E MCM7 PPP2R5C AP2S1 SYNE2 CDKN2A SMC6 TIFA CCR7 LRRCC1 PRF1 CD59 TESC STK17A APOBEC3H FOSB CTNNAL1 KIF4A SPC25 GINS2 EPB41L2 POLQ B4GALT1 HSPA4 APOBEC3B DHFR CCL4 LAG3 TFRC PYHIN1 GSN LST1 CENPF IFI27 PPIF B3GNT7 C1orf56 IER5L LAIR2 CKS1B PIK3R1 MTHFD2 OGFRL1 CENPN TSC22D3 TCF7 BNC2 CD8A PPP1R9A BTG1 LCP1 CD27 C12orf75 PSMA4 ITGAX LIMS1 PIM3 GZMK NUSAP1 YWHAH HBB KIR3DL1 ACTG1 BRCA2 LAP3 CDCA7L MBD2 MAD2L1 HBA1 PTMS EIF1AY CCL3 GNLY CCNB2 H2AC13 RAD51AP1 CXCR4 HMGB2 AURKB UBE2C ADK FGFBP2 TTK PPP1R14B PRSS23 FOS IL2RG EIF4EBP1 SMC2 HVCN1 BIRC5 MMRN1 LGALS9B IL32 PPP1R15A SSR3 TUBA4A PAWR CEP55 DTL CD8B NCAPG HSBP1 H2AC14 LEF1 AREG SOX4 LIMA1 KIR2DL4 GGH RGS10 S100A6 PDE4B CENPA MCM4 IGFBP4 ATP2B1 SH2D1A XCL2 MCM5 DTHD1 TMEM167A E2F1 TUBB4B RBBP8 FCGR3A GZMH EZR SLC25A5 INPP4B LMNA FUT7 GMNN TRAT1 PLEK CAST CDCA3 CCL5 TOP2A ORAI2 KIFC1 ACOT7 BUB1 CD3G MIS18BP1 LMNB1 CMSS1 IL18 CORO1B SPINK2 SPATS2L HMGB3 CENPU TAMALIN SKA1 AFF3 PGRMC1 SPECC1 ZWINT H2AC17 CDKN3 CCNB1 COTL1 CD55 TNFAIP3 CDC45 MYOM2 DUSP2 PTGDS CCDC167 AP3M2 CENPE NUCB2 TNFRSF18 PLAAT4 H2BC11 SPC24 PPA1 HLA-DMA EFHD2 KIF15 HMMR HBA2 CDC6 DDIT4 GTSE1 SPTSSB CST7 TXN UNC93B1 CLIC3 CDT1 CD44 PRDX4 HMGA1 CDK1 ANXA5 DAB2 LTB ESCO2 SVIP CAMK4 ATAD5 CXCR3 SIRPG ANKRD9 CKS2 GIMAP7

Column: Table_1.xlsx-dendritic_cells_DEG-Table_S1_DEG_of_PBMC_subpopulation
Caption: Click here for additional data file
Genes (958): USP10 CD7 NCAM1 RGS1 MSRB3 GADD45B P2RY6 EPSTI1 SEL1L3 ARHGAP24 KLF6 CALCRL SKAP2 ITGB1 BCL6 CXXC5 S100A9 MMRN1 INSIG1 PPP1R15A FGD4 RNF130 ORAI2 SPECC1 PTPRS SAMSN1 NCOA4 GRIP1 CMPK2 EVI2B PGLS IFITM3 LAT2 SLC7A5 CD1C CHST12 SPON2 PARP14 CASP1 PPP1R14B RUFY1 STRBP VMP1 KLF2 CYB561A3 BASP1 FES NOPCHAP1 STXBP2 CAST RILPL2 STX7 CTSA SOX4 HLA-DQA2 IRAK3 LILRB3 DEPTOR TMSB4X SPATS2L YWHAH SCN1B PILRA DPYSL2 HAVCR2 UBE2J1 ZFP36 CPPED1 FABP5 IFI35 APLP2 CD1D LRG1 DIP2A ANKRD12 RPS4Y1 WDFY4 ADISSP ITGB7 CD300LF RGS10 CALM2 RGCC SECTM1 PLXNA4 YWHAE RNASE2 LILRB1 FKBP5 SRGN EVI2A GZMH CD72 IL18 TLR2 ZYX HLA-DPA1 ATOX1 LGALS9 MYB SHD QPCT ID1 CIITA LTA4H GRINA ATP6V1B2 LMO2 CYSLTR1 OLFM1 HSBP1 IGFBP3 ANG ADAM19 TIMP1 MED12L CD38 GGH FCER1A CYRIA MAPKAPK3 LYZ KLF4 RHOB TUBA1B MCTP1 ERLN IER3 OFD1 LTC4S LYL1 SYNE2 ZFP36L1 FKBP1A TFDP2 GSTO1 NFKBIA CSF3R NFE2 MAFF ATG3 SLC7A11 GZMB IL13RA1 SPOCK2 TKT VASH2 CAPZA2 FCGRT IL1R2 NAAA PHEX CD3E CD302 POU2F2 C9orf72 BID IDH3A PIM3 DOK2 HLA-DQA1 TBXAS1 IER5 SEMA4A SH3BGRL3 CEP290 GCA C19orf33 IRS2 DNASE1L3 CAMK1 MIDN NUP214 CDKN1A H1-2 CD37 ALDH2 PAK1 SLC16A3 TGFB1 CD14 PTGER4 PRCP GBP1 CCSER1 MEF2C PLBD1 QKI PLP2 ATP2B1 LACTB LILRB4 EPHB6 FGL2 HLA-DRB1 PRDX3 EVL CIMAP1B PTAFR PYGL PTPN4 PKM LYST INSR LIPA BACH1 RALGPS2 TYMP RUNX2 BLVRB CSTA TNFSF10 PTTG1 ACP2 STAC3 GAPDH SLC43A2 OPN3 CD86 BNIP3L LGMN ASCL2 ALOX5 RAB11FIP1 CTSH CES1 IFNGR2 TAGLN2 EMILIN2 IFIT1 ACTB IER2 FOSB CD79A PLAUR GNAI2 SGK1 SIGLEC1 CCDC146 IL2RG PHACTR2 IFI30 PPIB G0S2 LPCAT2 PLSCR1 YBX3 UNC119 CLEC12A PHLDA2 MAX CTSB RNH1 PDK4 OPTN MEGF9 TNNI2 PEA15 ARPC1B ISG15 BATF3 ZNF703 UTF1 GPRC5C SLC2A3 RHOG S100A12 MGLL CTSZ CD44 CD300C OGFRL1 LRRK2 APOBEC3G VCAN FGD2 TNFRSF1A PCDH9 PTGS1 CD68 MCL1 H2AC6 SMC6 BRCA2 IL1RN TBC1D4 SMC4 BTLA OAS3 TNFRSF13C ALOX5AP AHR RRBP1 PTGS2 CFD IFITM2 NRROS SIGLEC14 ANXA2 ACP5 TNFRSF1B BLNK IFNGR1 PLEK TGFBI CREG1 FHL1 CLEC4E CD74 SERPINA1 DOCK5 CATSPER1 AXL ADAP2 MANF FTH1 RNASET2 DDAH2 SAT1 ZNF467 F13A1 SLC18A2 ICAM4 LRRFIP1 IRF8 TUBB1 RGS19 COL24A1 SEC11C ZEB2 HERPUD1 SPI1 XAF1 TXNDC5 HBEGF NOTCH4 P2RY13 SLC7A7 EREG SCAMP5 FNBP1L SDS ENHO HLA-DRA PTPRE PLAAT3 MNDA FSCN1 JDP2 ANXA5 RNF213 SNX2 ARHGEF40 NCF1 CDK2AP1 ZFAND5 DHRS9 IGF2BP2 CEBPA H1-10 VEGFA MTMR11 CRTAP TSPO EGR1 FAM110A PTPN12 CA8 ADAM28 TMA16 SAMHD1 SMIM5 FOSL2 ABI3 CSTB NREP CLTA TCOF1 MGST2 TUBB6 HLA-DMB SMPD3 VIPR2 SIRPG TCEA3 CFAP251 NRG1 LILRA4 JUN ATF5 TXN VIM IVNS1ABP CTSW SNX10 IFT57 CPM LYN TNFRSF21 TMEM156 FPR3 CHP1 GAS2L1 SH2B2 RNF149 PPP1R14A CMSS1 CRIP1 CCDC170 RAB32 CKS1B PPT1 PRAM1 IL6ST ANPEP ASAH1 ETS2 CD63 CD4 CD99 S100A8 STAP1 HSPA5 CAPNS1 IRF4 ZFP36L2 PHACTR1 MX1 SERPINB1 THBD CD55 DDIT4 MPEG1 CD163 CCR2 CYBB TUBB4B TMIGD2 TIPE2 RETN BST1 KIF20B IL17RA C19orf38 NLRP3 B4GALT1 C12orf57 AREG GCH1 PDXK FOS PTMS ATP6V0D1 PARVB ACTG1 STAT4 GBP2 LIMS1 NMI CKS2 JAK2 LMNA BTG2 TMEM107 TIMP2 THBS1 EPB41L3 SIT1 HLA-DPB1 TRAF4 IFIT2 CA2 DUSP5 RPS6KA4 LST1 IFIH1 CHST2 GNG11 IFI44L STMN1 YPEL1 IMPA2 PTGIR GNPTAB IFI6 MYADM SLAMF8 KIF2A KCNK6 CD300E GPBAR1 CALR IER5L XBP1 CLEC10A TPM4 BCL7A S100A11 C12orf75 ITM2C GNAQ PLD4 IFIT3 TESC PTPN6 HRH2 TNFSF13B CTSC H1-5 PTGDS SIRPA AFF3 CTTNBP2NL STK17A DRD4 UGCG TYROBP SPN BHLHE40 TUBA1A PIM2 ITGB2 SLC40A1 PLEKHO1 IDH2 RNASE6 SLC8A1 TLR4 LTB ASGR2 AGTRAP HNMT PLVAP CLEC4C CEACAM4 GASK1B RBBP8 NKG7 ADA LILRA5 FGR IQGAP2 CMTM6 EGLN3 ARHGAP18 ATP1B1 S100A4 MARCKSL1 LDHB OAS1 UBE2E2 HCK ARHGAP26 RIPK2 PLD3 ANXA1 SLC31A2 NUDT16 RALB NINJ1 CST3 CSF1R SKIL LAMP5 LY6E IL18R1 PROC NPC2 MYOF NAMPT CX3CR1 SLC1A5 P2RX1 OSCAR ZNF503 TMSB10 MZB1 CPNE3 RASSF4 RGS16 MTHFD2 TSC22D1 CARD16 SCN9A TXNIP MAP9 PRDX1 LCNL1 CLEC4A COTL1 PMAIP1 EPHB1 SP140 PRXL2A AQP3 FKBP11 COBLL1 CCDC50 MSR1 PTCRA P2RY14 FBXL5 SIGLEC9 PLAAT4 CDCA7L GBP4 PHLDA3 IL3RA PNOC C1orf162 MCM5 TPM1 MAP3K8 LGALS3 LMAN1 KLF10 DPPA4 SLAMF7 NCF2 ACER3 SDF2L1 CD22 KCNK17 CCDC152 TLR5 MAFB TLR8 MBD2 FCN1 ITGAM FLNA HOMER2 MS4A7 MAPKAPK2 CITED2 CDH23 BLVRA CEBPB NUCB2 NAIP NIBAN3 MME DAPP1 AIF1 SIGLEC10 CAT TMEM176A ENTPD1 GNG7 SLC25A37 LILRB2 ZC2HC1A MACROH2A1 PPP2R5C CALM1 TCEAL4 SNX18 SVIP ZNF385A STX11 H2BC21 HELLS SLC24A4 DAAM1 PLEKHD1 RRAS S100A10 FTL HLA-DRB5 PLA2G7 SAMD4A UTRN BAZ2B NFATC2 CLEC7A ATAD5 CD2 DERL3 CACNA2D3 ARRB1 SNCA CTSS CBFA2T3 SCIMP CLN8 CEBPD TTC39A TNFRSF17 S100Z MXD1 CLIC2 PARP9 IQGAP1 EIF2AK4 MTURN CCL3L1 GLUL HLA-DMA TLE5 MT1E TPD52 PYCARD TCL1A PKIB ZDHHC1 HMGB3 MGST1 MARCO H4C3 CXCL16 H1-3 PPA1 DENND10 HLA-DOA TOB1 PPM1J NR4A2 PRELID1 TSC22D3 DST LAYN FCRLA CD52 CCL5 LILRA1 C1orf54 NDRG2 IRF7 GAS6 FCRL5 IL1B NRGN FPR1 MFSD1 TREM1 BRI3 PON2 MARCKS PLIN2 ISG20 IGFBP7 IGSF10 EVI5 ASIP DPYD PLAC8 ZFHX3 CHN2 BCL2A1 ARID3A TSPAN33 RHOQ TRIB1 LRP1 CLIC1 UPK3A HSPA1A STAT1 SLA2 TPM2 RTN1 APP RAC1 SDCBP SERPINF1 HSP90B1 LIMA1 MAP1A PLXDC2 DUSP1 C1orf56 ID3 TFRC CREB5 B3GNT7 APOC1 CDC42EP3 TPST2 ZFAT LMNB1 CDK6 SAMD9L NR4A1 LY86 ARL4C LCP1 CNIH4 TALDO1 TOX2 HERC5 HIGD1A AOAH TAMALIN ACOT7 SYNGR2 RHOC TFEC HIF1A TSPYL2 PLXNC1 AP1S2 ODC1 PDLIM1 SLC15A4 WARS1 TASL IGSF6 TPPP3 EFHD2 SGMS2 DAB2 OAZ1 MBOAT7 UBE2D1 RAB31 SERPINB9 DPP4 GLRX GAPT GLIPR1 EIF1AY SSR3 FUT7 S100A6 UNC93B1 MT2A CIB2 FCGR2A TSPAN13 VSIG4 RXRA LRRC25 NAGK SAP30 TNNT1 PF4 PTP4A3 GNLY EMP3 OSM CPVL ALDH3B1 PGD MYO1F HHEX SULT1A1 EZR LGALS2 HVCN1 TNFAIP2 GCC2 FOXP1 GPR183 SPIB RASD1 ACTN1 CEP78 ETS1 HMGB2 CLIC3 NADK RNASE1 PID1 BTK DUSP2 CD93 NEK8 BLK SOD2 SELL TMEM176B BCL11A SLC35F3 COXFA4L3 SCPEP1 TCF7 CD33 KCNE3 ASGR1 HEXB ITGAX CORO1C CUX1 LRRC26 TCF4 RGS18 TRPM4 HIP1 AKR1C3 EAF2 PSMA4 RNF19B FBP1 RAD51AP1 GAS7 PIK3AP1 CYP46A1 KRT5 KCTD12 RASGEF1B PACSIN1 GIMAP7 REL FAM221B CXCR3 ODF2L LBH ID2 MYD88 GSTP1 NCF4 HCST HMGA1 TMEM8B SMIM14 ACSBG1 BEND6 PDIA4 CXCR4 MYBL2 AHNAK TSPAN4 HMOX1 JUNB WDR74 VASP TUBB NRP1 H1-4 FCGR2B IRF1 SCT RABGAP1L MAD2L1 EPB41L2 AP2S1 SCARB2 PRRG4 CFP PPIF KDM6B EMP1 HLA-DQB1 PSTPIP2 SLC25A5 CUX2 CD1E LPAR6 LILRA2 TMEM154 SLC11A1 CRYM SERPING1 IFI27 LGALS1 AUTS2 METRNL GNGT2

Column: Table_1.xlsx-dendritic_cells_DEG-Unnamed_7
Caption: Click here for additional data file
Genes (957): TRPM4 CSTA LPCAT2 ENTPD1 ALDH2 ADA METRNL RAD51AP1 CLEC4E ETS1 DPYSL2 PTMS CAT DHRS9 BATF3 LYST TBC1D4 HMGA1 FKBP11 RPS4Y1 AQP3 OSM BTG2 LILRA1 MXD1 CD52 HAVCR2 STXBP2 C19orf33 FHL1 IL1R2 PIK3AP1 ZC2HC1A MT2A PPIB HLA-DPA1 UNC119 EGLN3 S100Z SYNE2 MYOF NOTCH4 CEBPB C1orf162 ISG15 GLIPR1 BASP1 HCK SLC43A2 SNX18 IL18R1 MAPKAPK3 YWHAE GADD45B G0S2 BRCA2 NUP214 LAYN FCGRT STX11 TNFRSF21 SKAP2 SLAMF7 RBBP8 TMEM176A IL2RG JUNB ID3 SIGLEC9 CAPZA2 SDS BACH1 INSIG1 PLIN2 FPR3 TRAF4 IFI35 KRT5 NR4A2 ARHGAP26 LTB RHOC SPOCK2 STMN1 LILRA5 IFI27 ITM2C MFSD1 ABI3 SIGLEC14 SH3BGRL3 BEND6 APP FCN1 PLAUR HMOX1 TUBB4B CXCL16 GRIP1 EPB41L2 PLSCR1 LILRB3 ASAH1 CLIC1 TFDP2 PEA15 ADAM19 CRTAP NPC2 SMIM14 DOK2 SERPING1 EMP1 PPM1J CLEC12A PTGER4 MANF SPON2 LMNA MAFF PARVB GZMH MYO1F TXNIP KLF2 NAIP CMTM6 IFI30 IGFBP3 LILRB2 ITGB1 H1-4 SLC2A3 CTSB S100A9 JAK2 C12orf75 C1orf54 SPATS2L SIGLEC1 DDAH2 FCRLA CREB5 GZMB H1-10 RNASE6 QPCT PRELID1 TFEC LBH MPEG1 RAB11FIP1 EIF2AK4 KCNK6 LMNB1 FOSL2 MYB TNFAIP2 IL3RA ARHGAP24 CD74 VEGFA PDIA4 C12orf57 MTMR11 S100A10 MZB1 IRS2 IER2 SAT1 INSR PLVAP PRXL2A LYN CD302 PKM HLA-DMA AFF3 MSRB3 CKS1B NMI CNIH4 TUBB MAD2L1 NAGK CTSZ GBP1 RAC1 RAB31 SAMHD1 MTHFD2 CMSS1 ARRB1 RASGEF1B CALM1 TGFBI GNAI2 EMILIN2 PNOC S100A6 PLXNA4 SSR3 LRRFIP1 GNGT2 MX1 TMEM107 SLC25A5 ANKRD12 TCF7 ZFP36 CD3E CPVL ANPEP RIPK2 HSP90B1 NAMPT SMIM5 IFT57 VCAN IL18 PIM3 IL6ST S100A11 LPAR6 PTPN12 THBD SHD SELL NRG1 SPN PLEK UBE2D1 HSBP1 GPR183 PDK4 IDH2 ACTN1 TPM4 HLA-DRB1 LACTB ZDHHC1 CYRIA CIMAP1B SERPINA1 S100A8 RAB32 ZFAND5 SOD2 P2RY13 H1-3 CFD SGK1 PACSIN1 CD79A BST1 DRD4 LRRK2 IRAK3 CARD16 HSPA1A ATF5 APOBEC3G PLBD1 BRI3 CYBB SP140 PTTG1 GPRC5C CEP290 KLF10 MEGF9 FBXL5 SOX4 GAS7 COL24A1 FUT7 TSPAN33 SERPINF1 CBFA2T3 LY86 IFIT2 CRYM CA2 CXXC5 TLR5 DUSP5 PPIF EVI2A SRGN PSTPIP2 MGST2 TUBA1A TIMP2 IGSF10 ZEB2 TMEM156 OAS3 CSTB ACTG1 BTK SAMSN1 POU2F2 TNFRSF17 FPR1 CD37 PON2 SLC24A4 CACNA2D3 TNNT1 TUBB6 LRP1 ITGAM UGCG H1-5 SEC11C TRIB1 VASH2 ZFP36L1 IL1RN WARS1 SCIMP CXCR4 LAMP5 CKS2 DOCK5 S100A12 FGR DAAM1 LMAN1 TCF4 SLC7A7 HLA-DRA TFRC HVCN1 RNF149 CD300E STAT1 LGALS1 LILRA2 ZFP36L2 SPI1 TBXAS1 HLA-DQA2 FCER1A CLEC4A FOSB PLP2 STK17A PILRA GPBAR1 PTGDS CD14 TYROBP CDH23 BHLHE40 CFP XAF1 NADK IFNGR2 P2RY14 MYBL2 TMA16 EMP3 CLIC2 CD33 JUN CRIP1 ID2 BTLA CDKN1A CFAP251 CLTA PID1 TPM1 TIPE2 VIPR2 SLC18A2 VIM PAK1 CD22 S100A4 MACROH2A1 PTGS2 C9orf72 MGLL TSPO CD7 CSF3R RUNX2 FOXP1 PHEX PHLDA3 ASGR1 ALOX5AP ACP5 IFI44L QKI YWHAH MAFB ATAD5 PRDX3 HMGB2 SIRPA EPB41L3 HLA-DRB5 LRRC25 GBP2 NCF4 BLK CCDC50 CD1E HERC5 HLA-DMB BLVRB IL1B PRRG4 UBE2J1 PLXDC2 LST1 DPYD CX3CR1 MAPKAPK2 IRF4 TMSB10 CPM NEK8 MS4A7 TCEA3 ATOX1 TMEM8B B4GALT1 HBEGF HOMER2 SAMD9L TMEM154 KCNE3 CORO1C ACER3 AKR1C3 APOC1 CST3 HELLS SYNGR2 SNX2 TLR2 CLIC3 HHEX CD68 SAMD4A RHOB TSC22D1 CD1C ORAI2 CMPK2 SNCA EVL RALB MT1E MCM5 RASD1 PPP2R5C GLRX FCRL5 LILRB4 SH2B2 CXCR3 MTURN BLVRA CLEC7A FSCN1 CD55 PGLS NFATC2 IQGAP2 ATP6V1B2 RPS6KA4 ISG20 TPPP3 ZFAT PARP9 GAPDH TNFRSF1B CCDC146 PTP4A3 IFIT1 NLRP3 AGTRAP RGS19 H2BC21 TCOF1 GNAQ ACSBG1 CCSER1 TESC AHNAK LILRA4 FAM110A MSR1 FKBP5 FES PHACTR1 ICAM4 REL PDLIM1 KLF4 RGS16 IGFBP7 OAS1 FLNA AUTS2 UBE2E2 MARCO SEL1L3 CPPED1 TAGLN2 KIF20B IRF7 TGFB1 SLC11A1 SCN1B IL13RA1 FNBP1L RRBP1 PTCRA ZYX LDHB SVIP PMAIP1 LY6E MAP1A ZNF503 LTC4S SLC1A5 UPK3A LCNL1 TXN GCH1 ODC1 HIGD1A NREP TPST2 PYCARD MIDN CCDC170 CIITA GLUL CAST PTGS1 SDF2L1 STX7 SCT RNF130 MYADM FCGR2B EIF1AY SULT1A1 CCL5 SLC25A37 CTSS FGD4 RASSF4 PLEKHO1 ETS2 IFIT3 FBP1 EPHB1 TASL SAP30 NCF1 AHR ODF2L BCL11A KDM6B IRF8 RILPL2 GNG11 CD86 GGH DENND10 FABP5 SLC7A11 CTSW HNMT C1orf56 IER5 CYSLTR1 SLC16A3 CHP1 ASGR2 SIT1 ANXA5 GSTO1 VASP MBD2 SNX10 NCAM1 RNH1 CAMK1 PKIB EPHB6 CHST2 CD93 XBP1 CIB2 CAPNS1 CLEC4C FAM221B OFD1 DEPTOR MME TPD52 OLFM1 CDK2AP1 PHLDA2 NRROS BID CD163 PTGIR TSC22D3 TAMALIN CATSPER1 FKBP1A IFI6 LMO2 NCOA4 NKG7 DAPP1 PPP1R14A ITGAX CASP1 LIPA AOAH DNASE1L3 PPA1 PTPN4 CITED2 PYGL ZNF703 THBS1 EPSTI1 MCL1 ACTB BCL2A1 PTPRE CTSH SLC31A2 TMEM176B DERL3 LYL1 MARCKSL1 ANXA1 SLC15A4 CD44 PDXK RTN1 SECTM1 LTA4H ARHGAP18 CD38 PIM2 PROC LAT2 IFNGR1 PLA2G7 CHST12 APLP2 IQGAP1 NFE2 DPP4 SMC6 MMRN1 C19orf38 CREG1 CHN2 ARL4C ALOX5 FOS ASCL2 FGD2 MEF2C PLAAT3 CLEC10A STAC3 AIF1 IER5L WDR74 TCEAL4 RNASET2 PPT1 CDCA7L RHOQ COTL1 PLD4 CEP78 TMSB4X VSIG4 CUX1 TKT H1-2 FTH1 TOX2 LIMS1 SCAMP5 PTPRS TLR4 TSPAN4 LILRB1 PTPN6 NOPCHAP1 JDP2 TSPYL2 CCDC152 HLA-DPB1 RNASE2 CALR OSCAR GRINA AP1S2 IFITM3 SEMA4A HCST GIMAP7 YPEL1 AP2S1 MCTP1 PLD3 CPNE3 CYP46A1 KIF2A ASIP WDFY4 COBLL1 BNIP3L MAP3K8 STAT4 SCN9A CD300LF AXL GAS6 CSF1R RNF19B NUCB2 TNFRSF1A NR4A1 SGMS2 STRBP CD1D FGL2 F13A1 BAZ2B LRRC26 TNFRSF13C SMPD3 RXRA NFKBIA PLAAT4 CD63 DUSP2 IFITM2 HERPUD1 CA8 CES1 CD99 SERPINB9 PRCP TTC39A PGD KLF6 SCARB2 USP10 IL17RA TREM1 HSPA5 CD300C ACOT7 EVI5 IRF1 OPTN SLAMF8 HMGB3 CALM2 ITGB2 OGFRL1 P2RY6 LRG1 CEBPD RGS10 IFIH1 SLC8A1 TXNDC5 PLAC8 OPN3 CEBPA MNDA NIBAN3 EREG CTTNBP2NL HLA-DQA1 B3GNT7 TMIGD2 SPECC1 RETN SIRPG GAS2L1 SLC40A1 HIP1 LCP1 IGSF6 ANG LYZ TYMP SKIL CALCRL KCNK17 SLC35F3 TLE5 RALGPS2 PPP1R14B TPM2 GAPT CD2 KCTD12 TOB1 DIP2A NRGN NRP1 SERPINB1 CYB561A3 GCA ZNF385A ADAP2 GNG7 RGCC PHACTR2 TCL1A TUBA1B ARHGEF40 ALDH3B1 NCF2 CLN8 MYD88 MBOAT7 RNASE1 H2AC6 CD72 GNLY LIMA1 MGST1 CD4 PLEKHD1 PRAM1 LGALS2 MAX PLXNC1 BCL7A ARPC1B SMC4 LGALS3 SDCBP NAAA ZFHX3 IMPA2 HRH2 ATG3 AREG EVI2B UTF1 CDK6 HLA-DOA ERLN ID1 EFHD2 PF4 FCGR2A GBP4 NDRG2 ADAM28 RUFY1 GCC2 BLNK TNFSF13B PPP1R15A CCL3L1 TSPAN13 IDH3A EZR IGF2BP2 ATP6V0D1 SPIB ENHO ITGB7 PSMA4 MARCKS CTSA TALDO1 NUDT16 ACP2 GASK1B YBX3 RABGAP1L VMP1 ANXA2 CUX2 ATP2B1 LGALS9 TLR8 CEACAM4 DUSP1 P2RX1 IVNS1ABP RRAS GNPTAB COXFA4L3 DPPA4 PTAFR FTL PARP14 GSTP1 UNC93B1 HLA-DQB1 BCL6 ADISSP ATP1B1 RHOG OAZ1 MAP9 PCDH9 ARID3A EGR1 CCR2 UTRN HEXB SCPEP1 CTSC RNF213 TNNI2 EAF2 NINJ1 STAP1 RGS18 LGMN SIGLEC10 CDC42EP3 DAB2 DDIT4 MED12L SLA2 PRDX1 HIF1A ZNF467 SLC7A5 H4C3 RGS1 IER3 TNFSF10 DST TIMP1
